Paper: PMC12854050
Source: Rummagene, which extracts columns of genes from supplementary tables. Genes are given as human symbols even where the study used another organism, and not in the table's order.

Column: mmc1.docx-1-Genes
Genes (23): ABL1, AIM2, AKT1, BAX, BCL2, BCL2L11, CASP1, CASP2, CASP3, CASP9, DFFA, FADD, FAS, GSDMC, GSDMD, GSDME, GZMA, NLRP1, NLRP3, TNF, TNFRSF11B, TRAF2, XIAP
